Gene lists read by software from the paper's tables and supplementary files (Rummagene). Names were converted to human gene symbols, whatever the organism studied; row order is not kept.

Genes (9): CDH1, KLF5, KRT8, MUC1, PDX1, SNAI1, SNAI2, VIM, ZEB1
Column: cmar-11-7077.nxml--Gene
Caption: qPCRmix-HSSYBR was used to determine the relative RNA expression. Primer sequences are shown in **Table 1**  Real-time PCR primers used in gene expression analysis18SRvEEF1aPDX1CDH1KRT8MUC1KLF5VIMSNAILSLUGZEB1

Paper: PMC6666369
